Paper: PMC12780255
Source: Rummagene, which extracts columns of genes from supplementary tables. Genes are given as human symbols even where the study used another organism, and not in the table's order.

Column: 41598_2025_30242_MOESM1_ESM.docx-4-Target
Genes (8): SCGB1A1, GAPDH, TP63, MUC5AC, KRT5, KRT17, FOXJ1, SFTPC
